Paper: PMC11218273
Gene lists read by software from the paper's tables and supplementary files (Rummagene). Names were converted to human gene symbols, whatever the organism studied; row order is not kept.

Column: 13287_2024_Article_3813.nxml-Table_1-Gene
Genes (44): ESR1, BID, ATG16L1, AMBRA1, ATG16L2, CLN3, BCL2, CDKN1B, ATG9B, DRAM1, ATG4B, CTSB, BNIP3, ATG7, FAS, GABARAP, ATG4C, ATG9A, ATG10, CASP8, ATG4D, BCL2L1, ATG4A, DAPK1, DRAM2, APP, CASP3, ATG3, BECN1, BAD, CTSS, CXCR4, FADD, EIF4G1, BAK1, ATG12, AKT1, ATG5, CDKN2A, GAA, EIF2AK3, GABARAPL1, CTSD, BAX

Column: 13287_2024_Article_3813.nxml-Table_1-Gene_1
Genes (45): LAMP1, HTT, B2M, PIK3C3, HGS, MAP1LC3A, NFKB1, ULK1, WIPI1, TNFSF10, IFNG, RAB24, TGM2, IGF1, PRKAA1, SNCA, RB1, GABARAPL2, SQSTM1, RPLP0, HDAC6, HPRT1, PTEN, TP53, MTOR, ACTB, NPC1, TGFB1, IRGM, TMEM74, HDAC1, TNF, MAPK8, RPS6KB1, UVRAG, MAPK14, RGS19, HSP90AA1, ULK2, PIK3R4, INS, GAPDH, PIK3CG, MAP1LC3B, HSPA8

Column: 13287_2024_Article_3813.nxml-Table_2-Gene
Genes (44): TLE5, FOSL1, DVL1, FBXW11, FZD2, FZD1, FZD4, DAAM1, FZD8, AXIN2, FZD7, EP300, GSK3A, CXXC4, DAB2, FZD5, DVL2, LEF1, CSNK2A1, FBXW4, FGF4, DKK3, DKK1, LRP5, FZD6, CCND2, FRZB, CCND1, AXIN1, JUN, FOXN1, BTRC, CTBP1, CTNNBIP1, DIXDC1, FZD3, CTNNB1, KREMEN1, FZD9, BCL9, FRAT1, GSK3B, APC, CSNK1A1

Column: 13287_2024_Article_3813.nxml-Table_2-Gene_1
Genes (45): GAPDH, HPRT1, WNT2, WNT16, VANGL2, WNT4, MYC, NLK, RUVBL1, WNT5B, CCN4, MMP7, PPARD, WNT2B, SOX17, PYGO1, WNT7B, NKD1, TCF7, TCF7L1, WNT11, RHOU, WNT10A, WNT9A, SFRP4, ACTB, WNT8A, WNT5A, PITX2, PORCN, WIF1, SFRP1, LRP6, WNT3A, TLE1, RPLP0, WNT1, WNT7A, NFATC1, WNT3, MAPK8, B2M, WNT6, RHOA, PRICKLE1

Column: 13287_2024_3813_MOESM13_ESM.xlsx-Results-Symbol; 13287_2024_3813_MOESM13_ESM.xlsx-Gene_Table-Unnamed_3; 13287_2024_3813_MOESM13_ESM.xlsx-Average_Ct-Symbol; 13287_2024_3813_MOESM13_ESM.xlsx-Average_Delta_Ct-Symbol; 13287_2024_3813_MOESM13_ESM.xlsx-2_-Avg_Delta_Ct-Symbol; and 3 more
Genes (89): EIF2AK3, CTSB, GAPDH, ATG16L2, MAPK14, DRAM1, PIK3R4, ATG4B, ATG12, FAS, ESR1, BID, HDAC6, BCL2L1, CDKN1B, ULK1, RAB24, BNIP3, GABARAP, HSP90AA1, CTSD, EIF4G1, MTOR, FADD, MAP1LC3B, ATG9B, IGF1, HDAC1, B2M, ATG9A, TNF, IFNG, TP53, RGS19, TMEM74, AMBRA1, DRAM2, NFKB1, WIPI1, AKT1, HPRT1, MAPK8, NPC1, CDKN2A, PIK3CG, CASP8, GABARAPL1, TGFB1, RB1, SNCA, ATG5, CXCR4, PTEN, GABARAPL2, BAK1, ATG3, SQSTM1, BAX, UVRAG, ULK2, GAA, DAPK1, BAD, CLN3, IRGM, RPLP0, TGM2, PRKAA1, CASP3, BECN1, PIK3C3, TNFSF10, INS, ATG16L1, ATG4D, HTT, HGS, ATG4A, ACTB, CTSS, ATG10, LAMP1, BCL2, RPS6KB1, ATG7, APP, MAP1LC3A, HSPA8, ATG4C

Column: 13287_2024_3813_MOESM14_ESM.xlsx-Results-Symbol; 13287_2024_3813_MOESM14_ESM.xlsx-Gene_Table-Unnamed_3; 13287_2024_3813_MOESM14_ESM.xlsx-Average_Ct-Symbol; 13287_2024_3813_MOESM14_ESM.xlsx-Average_Delta_Ct-Symbol; 13287_2024_3813_MOESM14_ESM.xlsx-2_-Avg_Delta_Ct-Symbol; and 3 more
Genes (89): FZD5, VANGL2, WNT2, EP300, TLE1, HPRT1, DKK3, WNT3A, WNT1, FOXN1, MYC, WNT6, DAAM1, WNT10A, RUVBL1, CSNK1A1, CTNNBIP1, PORCN, CTBP1, KREMEN1, WNT5A, WNT2B, WNT16, FGF4, CCN4, PITX2, WNT8A, GAPDH, FZD3, DKK1, WNT5B, DVL2, BCL9, FOSL1, GSK3B, PPARD, WNT9A, AXIN2, WNT4, CCND1, NKD1, FBXW4, DIXDC1, DAB2, CSNK2A1, JUN, LRP6, RPLP0, CXXC4, WNT7B, NLK, TCF7L1, FZD9, FZD6, AXIN1, ACTB, FZD7, MMP7, PRICKLE1, DVL1, CCND2, FZD4, B2M, LRP5, SOX17, FRAT1, SFRP4, BTRC, FBXW11, WNT7A, CTNNB1, GSK3A, TCF7, FZD8, RHOA, LEF1, RHOU, WNT11, FRZB, TLE5, PYGO1, MAPK8, APC, NFATC1, FZD2, SFRP1, WNT3, FZD1, WIF1
